Paper: PMC9822106 (part 31 of 178)
Source: Rummagene, which extracts columns of genes from supplementary tables. Genes are given as human symbols even where the study used another organism, and not in the table's order.

Column: pcbi.1010761.s009.xlsx-Endo_GEMs-V3363
Genes (24): HSP90AA1, MSRB1, ZRANB1, UBAP1L, P4HTM, SRGAP2C, UGDH, MGA, UPP1, FBXO46, LCORL, CDC42EP3, COA6, RNF4, MYOM2, MARF1, PCYT2, XRCC4, PDGFRA, TRAPPC2, TMEM135, HOXD8, NPHP3, TNFRSF21

Column: pcbi.1010761.s009.xlsx-Endo_GEMs-V3364
Genes (28): CENPT, INPP5K, PGBD2, ARMC8, MICAL1, ARID1A, ZNF266, ARSD, SYNJ1, EPHA4, ESCO1, SPOCK2, USF3, ZNF552, CNFN, STAT5B, MIGA2, PODXL, C2orf42, RPAP2, VCAN, HBA1, S1PR1, IL9R, PAQR8, POLK, MTF1, XKR8

Column: pcbi.1010761.s009.xlsx-Endo_GEMs-V3365
Genes (24): YJU2B, ARHGAP12, RMDN2, FEM1B, KDM1B, USP33, GRAP, WDFY1, NGDN, FKBP11, EEIG2, SMAD4, TRIM46, YTHDC2, KANSL2, STAU2, HHEX, CEBPB, DISC1, PTPRB, MT2A, KLK10, FOXO3, PUS10

Column: pcbi.1010761.s009.xlsx-Endo_GEMs-V3366
Genes (27): CEP85L, KLF10, ZNF787, SLC49A3, TRIM21, AMT, TDO2, CHML, L3MBTL3, CRY1, PNPLA6, ZBTB48, ZNF821, PODXL, ADAT1, C3orf38, CXCL13, CXCL8, ITPRID2, HS3ST1, NCOA2, ZFP90, MED17, CEP350, AOPEP, PLAUR, RELN

Column: pcbi.1010761.s009.xlsx-Endo_GEMs-V3367
Genes (28): GRK5, SPATA6, DYRK1B, TGFBRAP1, MKNK2, SH3BGRL2, RCAN1, HCFC1, TTLL4, SLC7A5, ITIH5, ABHD14A, MINDY1, FAM184B, EIF5AL1, ATXN1L, HEXIM1, TNFRSF21, EXOC8, FBXW7, CTSV, ANKRD44, GIPR, CYB5D1, CUL2, TSLIG3C, THBD, NLK

Column: pcbi.1010761.s009.xlsx-Endo_GEMs-V3368
Genes (27): WDR54, CCL23, CDC14A, PPM1K, CCP110, KRT16, MAP1B, SSH1, SAMD10, MYADM, CPT1A, HYCC1, ZNF148, RDH10, FLT4, ATOSB, RIC1, NAF1, SHROOM1, NCOA1, CH25H, GSPT2, SGIP1, MAML2, TYW1B, MSRB1, ELF3

Column: pcbi.1010761.s009.xlsx-Endo_GEMs-V3369
Genes (24): STRN3, MYO5A, WHAMM, KDM5C, COX7A1, TAF1C, LRRC28, CDKN2C, PLCG2, RUNDC1, BOD1L1, NOSTRIN, IREB2, NLRX1, ORMDL3, FMNL3, NOTCH2, DMTF1, POLL, FHOD1, GDPGP1, POSTN, OGFRL1, LYL1

Column: pcbi.1010761.s009.xlsx-Endo_GEMs-V3370
Genes (27): SLC35E3, RIN3, ZNF703, NLRC3, XPO6, NPRL3, WASHC4, TBC1D9, CHIC1, STIM1, CCDC102B, SMURF2, FSCN1, APP, ZBTB14, NLRP3, MTMR10, TNFAIP3, STXBP6, ADAMTS10, EHMT1, HBA2, KLHL3, GOLM2, FXYD1, PAN3, DES

Column: pcbi.1010761.s009.xlsx-Endo_GEMs-V3371
Genes (26): KDM6B, TYW5, KHDC4, DNAAF9, RFX5, CENATAC, ZDHHC6, GTF2H2, CREBZF, GMEB1, TUG1, KLK10, KPNA5, ZNF569, A2M, G2E3, PDCD1, ETV2, LGMN, STAG3, ZNF654, EFHC1, C3orf38, ZNF26, CAMK2G, ADGRF5

Column: pcbi.1010761.s009.xlsx-Endo_GEMs-V3372
Genes (26): PXN, SPATA2L, PDK3, TRIM58, AGO4, MYO15B, GSK3B, MAP3K7, GNA13, IL1RAP, EXOC1, ACSS1, GFOD1, UNK, SMAD3, LLGL2, DENND2D, CWF19L2, NCAM1, SFRP1, TMEM131, ZNF646, UGCG, ZNF107, BBS9, CBX4

Column: pcbi.1010761.s009.xlsx-Endo_GEMs-V3373
Genes (26): HERC4, CIC, TNRC6C, NREP, DCAF8, TBCD, PPIC, SFXN5, PHTF2, NMB, DIDO1, MAML2, SPP1, HTRA3, ZNF169, UBE2V1, AKAP8L, TTLL3, CXCL1, CCAR2, CDK5R1, ZBTB21, UBASH3B, ZNF600, RGS14, MOB1B

Column: pcbi.1010761.s009.xlsx-Endo_GEMs-V3374
Genes (27): RNF168, ZNF439, RIN3, SP1, ITGA1, TEP1, CNN3, VEZF1, ZNF124, MAD2L1, TRAPPC11, TULP4, DUSP2, APLN, GARRE1, LPCAT4, VAMP1, KCNMB3, ST3GAL5, TCF7L2, EZH1, CCNA2, TNRC6C, WARS1, HERC4, BLTP2, ZNF566

Column: pcbi.1010761.s009.xlsx-Endo_GEMs-V3375
Genes (25): TIE1, DHX38, SUCO, HDIP1, CHMP7, PAQR3, GRK3, CD9, TPCN2, RAB30, SCAMP1, EML4, ZNF600, TM6SF1, ZNF776, IRAK3, ARMCX5, ZCWPW1, DBF4B, LAMC1, VPS52, AQP1, TSC22D2, CCDC102B, GPRIN3

Column: pcbi.1010761.s009.xlsx-Endo_GEMs-V3376
Genes (28): VCAM1, LRRC27, ZNF7, TLE1, STXBP2, RGS3, CEP126, RPS3, THAP6, YY2, KAT7, SNCA, FES, ITIH5, DENND4A, ZBED6, IPCEF1, P2RY13, VIM, DHX57, RNF122, NBEAL2, SLC7A11, ATP9B, ACAT1, SENP3, PROSER3, PCID2

Column: pcbi.1010761.s009.xlsx-Endo_GEMs-V3377
Genes (24): ANXA1, NPL, C1orf162, PTPRG, ZNF468, SAMD4B, GPATCH1, XRN1, KLHL36, ZNF792, TMED5, YLPM1, TRUB1, AASDH, NBPF15, PREPL, HBA1, BHLHE40, TIRAP, HMGCS1, ADGRL2, CA5B, UAP1, MSL1

Column: pcbi.1010761.s009.xlsx-Endo_GEMs-V3378
Genes (26): NLRC3, AMN1, CSKMT, SERF1A, EFEMP1, INO80D, SELENON, CAMTA2, RGPD5, IRAK4, ACAT1, DDHD1, IFRD1, MSMP, ZFYVE27, ZBTB1, KIAA1958, SEPSECS, RERE, NUDT19, ARID4A, EFHC1, CCDC80, HAUS2, FOXJ3, JDP2

Column: pcbi.1010761.s009.xlsx-Endo_GEMs-V3379
Genes (26): WWTR1, MDM2, ITIH5, FLCN, CD81, BNC2, TADA2B, CLSTN3, FICD, TMEM100, H2BC11, MEX3C, SLC25A53, SELENOP, VPS13A, UXS1, TMEM88, MXI1, METTL15, ARIH2, IFIT3, FBXW8, STK38, GTF2IRD2B, RAB9A, SYNGAP1

Column: pcbi.1010761.s009.xlsx-Endo_GEMs-V3380
Genes (26): DAPK2, MCTP2, AGGF1, ZMYM5, KCTD21, ZNF16, MCAM, ZRSR2, RADX, CTSO, ZNF124, SH2D3C, TRIQK, MAFF, SPATA33, TYMS, TUBGCP5, AK9, PLIN2, SLMAP, ZNF700, VPS13B, NRGN, GTPBP10, PRKCD, ZCCHC2

Column: pcbi.1010761.s009.xlsx-Endo_GEMs-V3381
Genes (27): SLC2A11, SYNJ2BP, C1orf54, EAF2, NECTIN2, INSR, ZNF562, NBPF12, SYMPK, TXN, ZNF699, SLC25A20, GABPA, ZCCHC18, FXYD3, ACTN1, NUP153, VWA1, ARHGAP24, MBD3, NCOA3, UVRAG, GLYR1, SPTBN1, CGRRF1, KLHL17, KDM6A

Column: pcbi.1010761.s009.xlsx-Endo_GEMs-V3382
Genes (28): MLLT3, TMEM168, CYBRD1, COQ7, NEIL2, EXOG, MTF1, ARRDC3, SMAD4, PI3, CCNL2, HSPA2, TSPAN4, DIP2B, RAB9A, FBXO34, NRAS, EIF4E3, PRPF18, NUP160, KHDC4, ZNF500, LPAR6, DOCK11, MVD, ZNF517, CREM, SAMD9L

Column: pcbi.1010761.s009.xlsx-Endo_GEMs-V3383
Genes (27): TOR1AIP1, MTMR6, TCTN3, PLAC9, ZNF181, ERN1, ANKHD1, FCAR, DLC1, DHRS1, ELF4, TRIM33, ZNF816, ATF2, TMEM204, MAP3K1, RXRA, KLHL12, TBC1D25, SPHK2, PPM1F, RABL2B, TMEM144, ATP2A3, ZSCAN9, STMN1, MAP3K14

Column: pcbi.1010761.s009.xlsx-Endo_GEMs-V3384
Genes (27): VCL, CYP2R1, GCH1, PTBP2, PLPP1, COG2, CMKLR1, DDX19A, NABP1, LYSMD3, NAALADL1, SERPINI1, CARF, COG3, CAV2, PLEKHM1, IL9R, NCOA3, FBLN7, ZNF573, KDM2A, PPP6R2, APOD, PUM2, TANGO2, EME2, PRICKLE4

Column: pcbi.1010761.s009.xlsx-Endo_GEMs-V3385
Genes (27): INPP5F, ETFDH, N4BP1, HAUS2, GSAP, CACNA1A, KRT18, DUSP28, FANCA, NBR1, OAS1, NF1, ANKRD35, CSGALNACT1, TTN, TMEM260, CEP126, GNB4, TCFL5, ZNF385A, CTHRC1, SLC7A6, MTMR4, HEY1, ANKFY1, TUT1, TRIM33

Column: pcbi.1010761.s009.xlsx-Endo_GEMs-V3386
Genes (25): RXRA, SLC26A11, PARP16, ZNF516, RAB1B, TUBA1A, TBC1D31, RECK, PBX2, JUNB, MORC3, ZNF821, ZSCAN18, RNPC3, AKR1C2, GNLY, PCYT2, FILIP1, KLHL3, ITFG1, ZNF281, INPP5F, PRH1, APOBEC3C, CMTR2

Column: pcbi.1010761.s009.xlsx-Endo_GEMs-V3387
Genes (26): EID3, ARSA, MAP2K4, UBE4A, MFHAS1, CENATAC, ZSCAN5A, MED14, TTPAL, RFX3, ARID2, ZNF708, OSBPL10, EFEMP1, LDLRAD4, BMI1, ARK2N, C19orf33, HYPK, P4HA2, DCAF8, KLF16, BROX, TNFSF12, PHF6, CD4

Column: pcbi.1010761.s009.xlsx-Endo_GEMs-V3388
Genes (26): ATXN2, ADM, GAS1, STK11, CD79B, ELMO1, SEC31B, ULK3, SGSM3, USP51, ABHD10, PPP6R2, SRCAP, TCAP, DNAH1, LAMP3, ZNF570, NLRX1, SLC71A2, AKAP8L, UBXN11, ELL, ZNFX1, ARMCX3, HTRA3, BRWD3

Column: pcbi.1010761.s009.xlsx-Endo_GEMs-V3389
Genes (20): RBM33, ATP2B1, NRP1, BKGD, SP3, PDE7B, ACVRL1, GRAP, KYAT1, IDNK, CPNE2, RFX3, AKAP7, ABCD4, MMP14, SELENOM, DUSP6, SLC30A7, CBLB, ITM2C

Column: pcbi.1010761.s009.xlsx-Endo_GEMs-V3390
Genes (26): GNA13, ZNF738, FHL3, GRN, FXYD1, UHRF2, CAV1, CD14, DUSP23, RND1, PPIL2, SIK3, CAPN7, TNIP3, DAPK2, ST3GAL1, CDKN2D, RGS2, CWF19L1, BORCS5, MAN1C1, KBTBD3, VPS8, KANK3, APC, NGLY1

Column: pcbi.1010761.s009.xlsx-Endo_GEMs-V3391
Genes (26): NID1, IGF1, RNPC3, ANKRD42, FOXN2, ITGB8, ACTA1, ERAP1, ZNF384, MGLL, ZNF510, CREB3L2, CD7, BANP, CCNT1, TXNRD1, CHMP6, AGFG2, ZNF304, MORN3, TBX1, ADA2, TMLHE, NFIB, DCP2, MSL1

Column: pcbi.1010761.s009.xlsx-Endo_GEMs-V3392
Genes (26): XRCC4, RNF146, SOX4, MED16, MYEF2, PHC1, AKTIP, PDLIM5, GTF2H2, APOOL, RUBCN, NUP98, TNFSF13B, TANGO2, CHUK, FNIP2, PPIP5K2, CYBRD1, SMPD1, HEY1, ZBTB4, GPD2, TMLHE, XPO7, TM6SF1, FUT8

Column: pcbi.1010761.s009.xlsx-Endo_GEMs-V3393
Genes (23): OMD, ANGEL2, NDRG1, ZNF414, PECAM1, TEP1, CALCRL, NPL, TESPA1, BDKRB2, EDNRB, FGFBP3, HIP1, ZZEF1, ANKRD36B, TRIM13, KCTD21, PIDD1, MYSM1, HOXB3, PUS10, ZCCHC18, TTC13

Column: pcbi.1010761.s009.xlsx-Endo_GEMs-V3394
Genes (28): OTUD7B, SIRAL2, DUSP5, DCUN1D1, SRRT, TSPAN5, ATXN1, GGA3, PYGL, PRR4, THY1, FOSB, KDM6B, MRPL1, CACUL1, PCDH17, SNAP47, ZNF329, CYB5R1, KLHL3, NUP43, PMEPA1, ADAP1, SOS1, RBP7, FAM193B, PITPNM1, MCM3

Column: pcbi.1010761.s009.xlsx-Endo_GEMs-V3395
Genes (28): RGS14, TGFBI, CCPG1, LUM, ZNF292, CYB5D1, PELI1, NPRL3, FBXO46, IL17RA, PPP1R10, H2AC6, GCNT1, PLPP1, ARRB1, ABLIM1, DIAPH2, FHOD1, DMAC2L, UNKL, RPA4, TTC38, MORN3, NMT2, GNL3L, BTN3A1, C3orf38, SAMD9L

Column: pcbi.1010761.s009.xlsx-Endo_GEMs-V3396
Genes (26): GTPBP1, NINJ2, CIC, NEXN, LENG8, ADAM15, ITCH, KRABD5, DUSP23, CPD, SH3TC1, ICA1L, SLC23A2, PTCD3, GALC, DDHD1, TM7SF2, SLC7A6, BLTP1, HERC1, IGFBP7, OSGIN2, CEP120, CCDC141, SLC2A4RG, MEF2D

Column: pcbi.1010761.s009.xlsx-Endo_GEMs-V3397
Genes (27): IRGQ, QTMAN, NOL10, PDP2, WDTC1, PPP3CB, ZNF611, MFAP5, SH2B1, ITPK1, TBC1D15, FBXO28, SMCHD1, PREX1, SLC25A26, TRIM4, SHC1, NMB, TMEM131L, ZNF217, ARFGEF1, CD79B, ZZEF1, OSTM1, THBS1, UGCG, ANKRD36

Column: pcbi.1010761.s009.xlsx-Endo_GEMs-V3398
Genes (28): ZNF700, IL17RA, FNIP2, PATL2, PI4KB, TP53INP1, PPFIA1, ETNK1, TCF7L2, FST, CUTC, ARHGAP12, RNF113A, STAM, CABP4, ZNF561, RANBP6, H1-0, FBXO44, PCYT2, PTMA, VRK3, PIKFYVE, FRAT2, DDX19A, FOXO1, PELI3, ZNF600

Column: pcbi.1010761.s009.xlsx-Endo_GEMs-V3399
Genes (23): CCDC159, PPM1M, PIBF1, NUP153, TRAPPC10, ZNF304, ADPRH, FHIP1B, PRRC2A, COL9A3, PALM, FCGBP, ZIK1, CSF3R, CLDN7, CCNYL1, FAM8A1, APAF1, CERT1, CMKLR1, ACTR3B, MCM3AP, INTS3

Column: pcbi.1010761.s009.xlsx-Endo_GEMs-V3400
Genes (23): GALNT7, PAN3, TMEM41B, HNRNPUL2, DCTN4, RPL3, BLOC1S3, VPS13D, LIPH, DHX38, MON2, CPEB2, S100A8, PPP3CB, PELI2, PRKX, SMCO4, TNRC6C, RAB12, ZEB1, TCHP, MYADM, CENPT

Column: pcbi.1010761.s009.xlsx-Endo_GEMs-V3401
Genes (23): EFR3A, NUP107, CES2, ADAMTS5, ANTXR2, RFX3, PHC1, VPS52, HFE, CCDC80, PDGFB, STRBP, H2BC21, GPANK1, APC, ZDHHC20, MRI1, EFNA1, DCLRE1C, GGT5, TMEM209, HVCN1, ATF3

Column: pcbi.1010761.s009.xlsx-Endo_GEMs-V3402
Genes (23): SPIDR, BLTP1, SPATA20, RAB13, ETV2, GAB1, CLN3, ADGRG1, U2AF1, CSAD, ITPRID2, FOXJ2, ZBTB18, PDK3, HOXB4, ZNF587B, TYK2, ZNF277, SYTL3, SYNPO, ITGA10, KICS2, JAM2

Column: pcbi.1010761.s009.xlsx-Endo_GEMs-V3403
Genes (29): CDADC1, DDX10, HEATR5B, ZBED6, SLC39A9, FIZ1, RNF157, JUP, ICE2, ARIH2, SS18L1, ZNF586, CEACAM1, RNF24, SPNS2, RXRB, SLC25A37, CHST15, SEC24D, MICAL2, RBM22, MSH3, LIMD1, ETFDH, ZNF592, SLC35E3, XPO7, CAPN7, RASSF4

Column: pcbi.1010761.s009.xlsx-Endo_GEMs-V3404
Genes (28): ZNF814, NOSTRIN, DCAKD, DBT, DNASE1, UBR3, SLC8B1, ZBTB24, PATL1, MTMR3, GOLGA4, ZKSCAN2, EPHA2, VPS13B, OGG1, PMEPA1, MT1E, NATD1, TBC1D2B, RNF4, ZXDA, ADM5, PLEKHG2, HBA2, HIVEP2, CHIC1, CNOT6, PKIG

Column: pcbi.1010761.s009.xlsx-Endo_GEMs-V3405
Genes (26): FNDC3B, PIAS2, SPSB2, MSRB1, SERPINE2, TGFBRAP1, DUSP4, ZNF570, NBPF20, SETBP1, ZBTB49, TP53INP1, EFNA1, FGF4, SNX9, TMEM168, MVD, KLF9, RTP4, SERPINB5, STRN4, KLHL28, CNOT4, CNBD2, XPA, C6orf136

Column: pcbi.1010761.s009.xlsx-Endo_GEMs-V3406
Genes (22): HIF1AN, PNP, ZNF26, ARHGEF6, KBTBD3, TNKS, SYNC, ZFAND2A, NTS, COG8, KCTD2, MON1B, MXI1, ITGB4, CAMK2G, SENP7, ZNF302, FOXK1, SLC2A3, STXBP4, SEMA4A, GAN

Column: pcbi.1010761.s009.xlsx-Endo_GEMs-V3407
Genes (28): BEX5, CAPN3, PHC1, XPA, CENPM, GIMAP5, RPL3, ACAD8, AGO3, TNFAIP3, GPAT4, RAB3GAP2, KLHL15, KMT5B, FANCA, HSPA1A, ELL, SLC39A8, RFTN1, LRCOL1, ZMYND11, RGS18, H2AZ1, GSPT2, CTTN, ECE1, KAT8, TRIM73

Column: pcbi.1010761.s009.xlsx-Endo_GEMs-V3408
Genes (26): ZNF212, DIPK2B, NACA2, SWSAP1, PPP1R12C, TRIP12, CYTL1, FNDC3B, NUDT19, CPLX1, PHF6, BTAF1, SRGN, SGPP1, HSDL1, DMAC2L, ZFP91, TAF13, KIF13B, GADD45B, ZBTB25, SLC2A6, H3-5, ZNF738, NF1, TTLL3

Column: pcbi.1010761.s009.xlsx-Endo_GEMs-V3409
Genes (25): AFTPH, TBC1D19, S100A13, CCDC82, ATAD2B, HECTD4, CCDC91, TFE3, OASL, ARHGAP18, PRPF18, ERMP1, MOSPD2, BAHD1, ADGRL4, PAXBP1, ARRDC2, PPP2R5E, DGKA, PRRT2, MRE11, TBKBP1, SERPINB9, SHC1, OLFML2A

Column: pcbi.1010761.s009.xlsx-Endo_GEMs-V3410
Genes (26): DSTYK, BRF1, LPAR6, AARSD1, NF1, FAM111A, KLHL28, SOD2, SGSM1, ZNF331, SNCA, GBA2, PTGR3, ZNF646, ZBTB39, TSPAN7, DUS2, RHOBTB3, CDK17, ABHD5, DLC1, THUMPD1, NPIPB15, PLIN2, TBC1D20, GPATCH2L

Column: pcbi.1010761.s009.xlsx-Endo_GEMs-V3411
Genes (29): SMCHD1, ZCCHC10, ZNF43, ATE1, INPPL1, TUBB2A, MCEMP1, IPO8, SERINC5, RANBP6, IQCN, DNAJC10, PFKFB3, PRR4, RGS2, NOL10, FAM8A1, BMPR2, UBQLN2, RARRES1, SS18L1, NCOA2, LPCAT4, MGRN1, MED13, CWF19L1, DYRK1B, ORAI2, FGFBP1

Column: pcbi.1010761.s009.xlsx-Endo_GEMs-V3412
Genes (29): TDRD3, IL1RAP, TNFSF12, PRR14L, IRGQ, SIMC1, ZFP91, XPO1, NOL12, HPS4, MICA, PRSS8, HPS1, CCDC88A, ACSL1, TIPE1, COL13A1, TRAPPC5, KAT6A, SMCO4, PLEKHA1, TRMT10C, NOTCH3, CTSZ, TIE1, RCBTB1, RAB31, DCP2, MFAP2

Column: pcbi.1010761.s009.xlsx-Endo_GEMs-V3413
Genes (25): TAPBPL, ATP6V0A1, TAF1C, SDR39U1, FGFR1, SLC2A3, SUN1, ZBTB33, CORO7, YPEL4, ST6GAL1, TNFRSF8, MAP4K2, SYS1, MARCKSL1, AQP1, MTMR11, GCNT2, SNX14, CEP295, POMT1, HDDC3, TMTC1, AP5B1, CNEP1R1

Column: pcbi.1010761.s009.xlsx-Endo_GEMs-V3414
Genes (24): USP4, ELP2, JDP2, TK2, CHM, ECM1, PHF8, IL13RA1, P4HA2, TADA2B, RBM34, CD74, PNPT1, HOMER1, PRDM15, ZNF100, RAB21, MVD, POLRMT, SAMD1, ZC3H8, DAB2, PIGA, PPM1M

Column: pcbi.1010761.s009.xlsx-Endo_GEMs-V3415
Genes (28): JUN, AGL, TUBGCP4, TPM1, ABLIM1, RNASE6, HPS4, STRIP1, MAPK8IP3, ABCB10, ATP2B1, LIX1L, GADD45A, LETMD1, RINL, LGALS8, QRSL1, ZNF254, RUNX1, SEC16A, SERTAD2, CAVIN1, BCKDHA, ARIH2, SLC2A13, SP4, CLIC3, CD248

Column: pcbi.1010761.s009.xlsx-Endo_GEMs-V3416
Genes (28): PAN3, ZNF124, PGAP1, SPATA20, ZNF292, PDE4D, UBR4, ADA, XRN1, XBP1, USP51, IGFBP5, RBKS, LRP3, H2AC20, PIK3CB, FNDC3B, MASP1, PITPNM2, PBRM1, CCDC191, PPP3R1, PDE9A, C2orf76, CD79A, FHL1, TOR1AIP2, FKBP11

Column: pcbi.1010761.s009.xlsx-Endo_GEMs-V3417
Genes (25): CDAN1, DDIT3, CASP2, TAF8, VAV3, AEBP1, ENTPD4, PDS5A, BBIP1, ACAA2, KLHL25, GOLGB1, POGLUT1, CBLL1, ZNF292, ATP5MGL, TMEM45A, GPATCH1, PCYT2, PDK1, COG1, IQCB1, RPRD1A, IGIP, DNAJC10

Column: pcbi.1010761.s009.xlsx-Endo_GEMs-V3418
Genes (25): ZHX3, AMMECR1, ZBTB41, LIPT1, RAMP3, FAR1, AP1G2, MX2, F3, ZNF37A, KHDC4, ZFC3H1, ANGPTL4, ASPSCR1, FASTKD5, CBFA2T2, FOXJ3, NPDC1, TNF, RPA1, TIMD4, WDR27, FLVCR1, KIAA0930, LPIN2

Column: pcbi.1010761.s009.xlsx-Endo_GEMs-V3419
Genes (27): HASPIN, HMOX1, KIN, UBE4B, JHY, FES, THEM4, SWT1, CDC14A, SPHK2, IL4R, CEBPD, ANKRD49, DUSP10, ELK4, IKZF3, SLC60A2, STK38, DTX3L, PRPF18, METAP1D, CXorf38, CCDC28A, DGKD, LGALS7, SDCBP2, HNMT

Column: pcbi.1010761.s009.xlsx-Endo_GEMs-V3420
Genes (23): TPPP3, UBE2Q1, CDK5RAP1, RECQL, NFX1, TNNC2, TCEAL9, KMT2B, ATP13A2, SOD2, LYRM1, RNF138, CEBPB, FAM111A, TCOF1, ZNF75A, MTMR10, GTF2B, CAMKK2, P2RY8, ITGA5, TOP3A, ZMYND11

Column: pcbi.1010761.s009.xlsx-Endo_GEMs-V3421
Genes (27): APOOL, PDE2A, RECK, JADE2, KAT7, P2RX7, GAS6, SKIC3, ACKR1, OAS3, ZNF821, MFSD11, SERPINE2, TRIM14, DIDO1, NCF1, GTF2IRD2B, LAMC1, ATE1, NIBAN2, VPS13B, CAMTA2, ASB7, CST3, EXD3, ZDHHC7, MCRIP2

Column: pcbi.1010761.s009.xlsx-Endo_GEMs-V3422
Genes (27): ARSA, TTC21A, MDK, CENPB, TBCCD1, ATE1, DGKQ, PXN, ZNF699, SLC25A30, PPP4R3B, PLEKHN1, PALM, PLEKHG3, RAB3D, ZMYM5, TCTN3, FRMD4A, RALGAPA2, HERC5, CD9, TBC1D14, UBR4, DDIT3, PMEPA1, TMEM86B, CIMIP2B

Column: pcbi.1010761.s009.xlsx-Endo_GEMs-V3423
Genes (24): ING5, DHX58, KHDC4, C12orf76, PPM1F, S100A16, LCN2, CENPC, STK38L, ZNF780B, POLL, MT1X, MYADM, SYMPK, CLDN4, BEX4, ARHGAP1, NTHL1, MMGT1, KRT86, MCM3, AFTPH, RCAN1, PRRT3

Column: pcbi.1010761.s009.xlsx-Endo_GEMs-V3424
Genes (24): ZC3H12A, MYADM, RAB11FIP4, BRD9, KHDC4, SPRR3, ASCL2, DYNLL2, CEP290, WDR11, ITPR1, ZNF829, ZNF394, TRIB1, CERT1, RC3H1, CCDC50, SAMD4A, MTM1, GABARAP, UIMC1, PRPF3, SCAI, PABIR2

Column: pcbi.1010761.s009.xlsx-Endo_GEMs-V3425
Genes (25): PHKA2, ZNF398, SHROOM4, TBK1, BTN3A3, DOP1A, PCNX1, RNF19B, B3GNT7, IL1R1, SLC30A7, KBTBD3, CLOCK, ZNF430, LACTB, CXCL13, HELZ, RFX7, KRT6B, ZBTB33, AQR, ARL14EP, CHD8, TRMT1, GIMAP5

Column: pcbi.1010761.s009.xlsx-Endo_GEMs-V3426
Genes (26): TAF6L, MPP1, ZSCAN9, TNKS2, ZNF333, CTBP2, ATXN7L3B, GM2A, PIF1, ADCK1, INTS4, SMPDL3A, DNAJA4, VPS26B, TFCP2, PPOX, FEM1C, ELF4, GOLGB1, PIK3C2A, ZNF525, AKR1C2, TBCD, PTP4A3, RPAP2, ZNF589

Column: pcbi.1010761.s009.xlsx-Endo_GEMs-V3427
Genes (26): AMMECR1, METRNL, ZNF398, LBH, ZNF16, KLHL28, ZNF589, SLC9A6, ZNF793, TBPL1, RDH10, LMBR1L, RNF38, TBK1, EPB42, ZNRF2, BORCS5, HSPG2, PPP1R12C, NBPF12, TGFBRAP1, SLC25A30, DHX30, SRF, FOXK1, CWF19L1

Column: pcbi.1010761.s009.xlsx-Endo_GEMs-V3428
Genes (26): TULP4, ZNF765, TNNT1, MT1X, MAN2B1, BRD3, PNPLA2, ELMO2, FBXW11, RELCH, TVP23C, NSUN3, LENG1, FIZ1, CDC14A, NRP2, PRKAA1, FBXO32, PDE9A, ATXN7, LYSMD3, H4C8, LCAT, JOSD1, CNST, SLC45A3

Column: pcbi.1010761.s009.xlsx-Endo_GEMs-V3429
Genes (26): MAFF, ZNF701, ANKZF1, C12orf42, CXCL8, AGO3, DDI2, MFSD11, SELENOM, SGIP1, CEP57, BATF, TBP, CITED2, NREP, ZNF426, ACTR3B, HCFC2, ING3, ZFP90, DIS3, PLEKHA1, GTPBP1, ZNF317, ITGAE, FRMD4B

Column: pcbi.1010761.s009.xlsx-Endo_GEMs-V3430
Genes (25): RAB13, BTBD7, B4GALT1, NPIPA1, GPR146, NUP107, PIP4P2, ZNF41, MMP19, PHLDA2, TXNRD1, CYB5D2, CTBP1, MPP1, CCR10, MICAL3, AFF1, TOB1, CDK11A, INPP5K, ULK2, AP4B1, EFNA1, NABP1, TPP2

Column: pcbi.1010761.s009.xlsx-Endo_GEMs-V3431
Genes (26): BMI1, CALHM6, XPO4, PWWP2A, REL, MBOAT1, RCOR3, TRIM25, FOXP4, TSPAN5, PHF3, XPO6, TRIM4, TBX1, PTAR1, NR1D2, U2AF1L4, PRPS1, PPIC, ANKMY1, PHC1, TM4SF18, PRIMPOL, NLRC5, DOCK11, GATA2

Column: pcbi.1010761.s009.xlsx-Endo_GEMs-V3432
Genes (28): FGFBP3, GK5, KLF10, MBD3, PCID2, TRAPPC8, BCL3, SLC25A44, PCDH12, SEMA3A, PELI2, NVL, HIVEP2, EDN1, AFF1, NINJ2, SETD7, KCTD12, NPAT, CPSF7, SKIC3, ARRDC4, NFX1, ZNRF1, GADD45B, IFT38, MCPH1, SETD1B

Column: pcbi.1010761.s009.xlsx-Endo_GEMs-V3433
Genes (29): RANGRF, CPD, SELE, ITGA10, CPEB2, ATXN2L, CDADC1, STC1, GTPBP2, PI3, HEATR3, FABP4, ARL5B, B4GALT1, ZNF512, UNC13D, ITFG2, ETV6, COX4I2, ORC2, ANKZF1, TTC38, ZFP14, ITGA9, HPS4, SRGAP2C, PLEKHH2, ANAPC1, HIPK3

Column: pcbi.1010761.s009.xlsx-Endo_GEMs-V3434
Genes (26): HELQ, SMARCD3, SNX27, BACH1, F8A3, ZNF75D, RDH11, LYVE1, POGZ, IRGQ, GSN, EDEM1, GPAT3, RNF135, GPATCH2L, ZNF678, LRRN3, PCDH17, B3GNT7, VPS53, ICA1, RNF141, RARRES1, GNAQ, STN1, PRKCA

Column: pcbi.1010761.s009.xlsx-Endo_GEMs-V3435
Genes (29): ZNF606, DNAAF2, HELLS, ZMYND8, FRY, LPIN2, GASK1B, ARL11, PLPP1, ZNF224, HNRNPUL2, CREB1, MAN2C1, CCDC91, DST, U2AF1, DNAJC5, IVNS1ABP, KCTD13, LIX1L, SEC24A, GLUL, CCDC186, TMEM40, NCOR2, DIABLO, CNEP1R1, PANK2, PLEKHA1

Column: pcbi.1010761.s009.xlsx-Endo_GEMs-V3436
Genes (21): ZBTB7B, U2AF1, GADD45B, DDX19A, TRIM59, CEP162, GJA1, ATG7, TSHZ2, LCAT, NUP160, AP1M1, DPP4, MYBL2, ZNFX1, ITFG2, ZNF557, INPP5A, CCNYL1, RHOQ, CPD

Column: pcbi.1010761.s009.xlsx-Endo_GEMs-V3437
Genes (27): C1QB, ATP8B2, STRBP, TXNIP, RFWD3, RAPGEF6, TCP11L2, DIS3L2, CPSF7, CCL22, SHC1, VPS8, NOMO1, GPR68, CNN3, CSKMT, AKR1C2, DAPK1, DPF2, THAP7, STAC3, TTC31, R3HCC1L, TUT7, STXBP2, FBN1, CLN8

Column: pcbi.1010761.s009.xlsx-Endo_GEMs-V3438
Genes (27): SLC38A7, UNC13D, ZNF703, THRA, KIFC2, MATN2, ZMYND11, HIP1, CEMIP2, ACCS, GRAMD4, NPIPB15, GDPD5, TNRC6C, MS4A2, MIB1, TRIM5, MKNK2, LGALS1, YBEY, PGGHG, COLEC12, GOLGA4, MAP1LC3A, ZNF169, ABHD2, CYTH3

Column: pcbi.1010761.s009.xlsx-Endo_GEMs-V3439
Genes (24): OAF, SFRP1, CD22, HBA1, MMEL1, CCNG2, WWP2, FILIP1L, RBM12B, CUTC, PI4KB, HSD17B7, ARHGEF7, NXF1, LHFPL6, IFI27, FCHSD1, ZNF354B, MPHOSPH9, DNAAF2, CTLA4, ADGRF5, ASAP1, BMAL1

Column: pcbi.1010761.s009.xlsx-Endo_GEMs-V3440
Genes (26): CSF2RB, ENPP2, ZSWIM8, PPOX, PGM2L1, PGBD4, LYAR, DRAM1, FCHSD1, JAG1, RAMP2, PCMTD2, ALG11, CMIP, MICAL2, RALGAPA1, TDP1, ARL5B, HNRNPLL, RGS2, TCP11L2, SH3YL1, NPIPB5, TAF3, SYNJ2BP, MIGA2

Column: pcbi.1010761.s009.xlsx-Endo_GEMs-V3441
Genes (27): MOSPD2, SIN3B, APPL1, GBA2, ATG13, RNF38, MMP14, SUPT6H, ALKBH6, ISLR, TET2, G2E3, KRABD2, ZNF92, STRN4, ZNF740, INPP5K, TXNDC11, SGPP1, LTA4H, PRKACB, TFE3, TBC1D2B, TPPP3, SPAST, VPS52, BATF3

Column: pcbi.1010761.s009.xlsx-Endo_GEMs-V3442
Genes (26): COA6, ZNF569, AHCYL2, PDZD4, ZNF324, ZNF507, KLC1, ZNF461, TBC1D2B, FAM43A, MYL5, CACNA1A, PTAFR, CNKSR3, MZF1, S100A4, CGAS, NEK7, PDK4, TMEM167B, ZNF689, SPIN2B, SATB1, NUP43, PLAG1, USP20

Column: pcbi.1010761.s009.xlsx-Endo_GEMs-V3443
Genes (26): EIF5AL1, C19orf47, BTN2A1, RC3H1, CCL2, KIF1B, LDLR, MSL1, UBA1, GZF1, SGK1, C2orf76, CLEC14A, AMY2B, SPRR1B, PLEKHO2, MON1B, ZNF568, ANGEL2, STK24, NEK8, IQSEC1, CRCP, ZNF407, TMEM40, COL4A1

Column: pcbi.1010761.s009.xlsx-Endo_GEMs-V3444
Genes (27): SELE, DYRK1A, TRIM25, PWWP2A, MAP2K4, PDK3, ZNF227, PPM1N, ANAPC1, KRABD5, NUDCD3, GMCL1, ZSWIM8, AP1AR, F8A3, CYSLTR1, RUNDC1, RPRD1B, SLC25A36, ABCA5, ZMYM5, MKLN1, EID2B, SYTL3, TAPBPL, MAPK14, NR1D2

Column: pcbi.1010761.s009.xlsx-Endo_GEMs-V3445
Genes (28): MGLL, F2R, HECA, ZNF557, JAM2, PTPRE, PRXL2A, LYRM7, OTUD1, VPS41, NCK2, UBXN11, DNAJC16, TMEM164, APOL2, ZNF414, NTRK1, NCKAP5L, ZNF830, ZBTB38, RGS16, TRIM35, CTSD, IL1RAP, CAPN15, AHR, WDR37, MAVS

Column: pcbi.1010761.s009.xlsx-Endo_GEMs-V3446
Genes (26): SLC37A3, ZNFX1, SLC25A53, MARF1, RPL23A, PDS5A, DPF3, TNRC18, RAB31, ZNF160, EML4, ZNF585A, KDM3A, AXIN1, NNT, PAXIP1, ZBTB11, SLC25A26, LRIF1, CCSAP, KMT2C, NUDT19, ARMCX3, ZNF829, PARP10, DHX57

Column: pcbi.1010761.s009.xlsx-Endo_GEMs-V3447
Genes (28): SLC25A38, IL4R, KDM3B, KIAA1143, COQ10A, KMT5B, ZNF18, HMBOX1, ARMC5, RLN1, DENND4A, CA5B, AXIN1, AGTPBP1, FTL, HMOX1, NRIP1, ANPEP, KMT2B, TMEM267, MAP1LC3A, MPZL2, FCER1G, PHC1, NEU3, CDK13, DIS3L2, DNAJC10

Column: pcbi.1010761.s009.xlsx-Endo_GEMs-V3448
Genes (25): PLEKHG2, NLRP1, RNF19B, MYD88, SLC7A6OS, QRSL1, ZNF320, HP, MTSS1, CSTF2T, TRIM52, SLC23A2, PLPP5, ZNF862, EVI5, MRI1, APPL1, TUBB6, WDR44, QSOX1, ABCB1, S100A2, POGK, SYNPO2, SNX13

Column: pcbi.1010761.s009.xlsx-Endo_GEMs-V3449
Genes (28): ZNF587, ZFR, ATP2B4, SENP5, DYSF, SPATA20, HOOK3, ELMO1, NACC2, HP, DENND4A, INTS4, ADM5, NEDD1, UBLCP1, PROSER3, LSR, CKLF, ZZEF1, ID1, C1QTNF3, WWTR1, SFXN3, LHPP, SMAD3, FRAT1, ALS2, RHOB

Column: pcbi.1010761.s009.xlsx-Endo_GEMs-V3450
Genes (27): BPGM, ZBTB40, STX17, ACOX1, RERE, TNFRSF18, FBXL20, USP10, PIK3CA, ARFGEF1, IL6, CALCRL, EPCIP, ASF1A, TK2, TGM2, ZEB1, DYRK2, YBX3, ELL, EGR1, FRMD8, RIN3, ZNF540, DCTN4, PFKFB3, HELZ2

Column: pcbi.1010761.s009.xlsx-Endo_GEMs-V3451
Genes (24): C19orf47, EML4, KIZ, SBF2, CCDC14, EXTL3, ADGRG1, IL11RA, TGFBR1, C2orf68, UIMC1, HERC3, NVL, TRIM11, SLC16A7, OPRL1, MS4A7, PGD, APOD, ATXN7L3B, QTMAN, NFKBIB, MCTP2, ZNF317

Column: pcbi.1010761.s009.xlsx-Endo_GEMs-V3452
Genes (24): AQP1, SETD1A, INKA2, CSF1, FAM78A, CDK10, FHIP2B, IKBKB, DRAM1, ZNHIT6, LMNA, SMARCD3, NINL, GRIPAP1, TRABD2A, IST1, STXBP4, JAG1, DEFB1, PRKACA, AGPAT3, INAFM1, OAS2, KPNA6

Column: pcbi.1010761.s009.xlsx-Endo_GEMs-V3453
Genes (28): ADM, KLHDC10, ABCA4, RSAD2, ZCCHC8, ESYT2, ABTB3, B3GNT5, LRIG2, TGFBR3, RABEP2, ZC3H10, USP24, ZC3H6, CAV2, RBP1, TNFRSF1B, RARA, FAM76A, RNF144B, FMOD, DYSF, HYPK, FADS3, SELE, ZNF275, RPS6KA4, ZNF439

Column: pcbi.1010761.s009.xlsx-Endo_GEMs-V3454
Genes (25): CUL9, RIMKLB, CAVIN2, SEC24B, TCF7L2, PIGA, ZBTB7B, DNAJC10, TTN, ZBTB22, THBD, SLC7A6OS, ZNF644, NUDCD3, KCNE3, AGK, IL10, MYO5A, VPS13D, CCNL2, UBE2G2, SMNDC1, DIABLO, SIK3, MDC1

Column: pcbi.1010761.s009.xlsx-Endo_GEMs-V3455
Genes (22): CEACAM21, SFMBT2, POFUT4, TUBA1B, FBXO9, STK32C, PTPRB, CPPED1, CD93, IL6, ZNF507, PTPRN2, GCLC, TAF8, TSPAN2, ZBTB44, CSTF2T, CLEC11A, SERPINE1, SPSB2, DUSP5, ZNF212

Column: pcbi.1010761.s009.xlsx-Endo_GEMs-V3456
Genes (27): PRR14L, SIN3A, ZNF770, MKI67, MMGT1, THAP7, SLC9A6, MAST3, MATN2, C12orf76, KANSL1L, ZBTB10, CMIP, ARHGAP27, N4BP3, SEMA3A, TUBE1, SPRTN, PCLAF, CPQ, GABRP, C12orf60, ZNF814, MIA3, PGF, HGSNAT, MPZL3

Column: pcbi.1010761.s009.xlsx-Endo_GEMs-V3457
Genes (25): ZSCAN5A, DNAAF9, TRIM25, RNF24, LGMN, FSAF1, PRKAR2A, BCL9L, CCNK, MX2, LRRC7, ABCA4, GNGT2, HAUS2, KLF10, MBD3, USP24, TVP23C, CD14, RFX7, FBXO48, ZZEF1, ZNF865, RAB5B, GOLGB1

Column: pcbi.1010761.s009.xlsx-Endo_GEMs-V3458
Genes (24): ZNF573, TRAPPC11, TPPP3, KCNK6, ZNF585B, SLC30A1, RAI14, TCEANC, CDA, KCTD20, SNED1, UTY, ACVRL1, C2orf76, HDAC9, TC2N, CTSD, CCNT2, PPIL2, XPO7, NFKBIA, MDK, WHAMM, ARL14EP

Column: pcbi.1010761.s009.xlsx-Endo_GEMs-V3459
Genes (28): SENP6, FBXO31, C9orf72, CDKN1A, NOTCH2, BATF, TMEM88, PRKACB, HEG1, KDM2B, IL1R1, ZNF567, HHEX, BTBD7, ZMYND8, CCNY, CCDC174, FCER2, ATG16L1, MYO6, ZDHHC18, H1-2, BAG3, LTO1, PSPC1, INTS8, KCNMA1, SLC25A24

Column: pcbi.1010761.s009.xlsx-Endo_GEMs-V3460
Genes (27): EFNA5, YY1AP1, PPP3CB, ENG, ACSL6, NLK, INSR, CASC3, SFRP1, PLBD1, SCAF8, GDF15, KMT5C, SP2, MAP4K4, NEO1, RREB1, P4HTM, CD22, EFR3A, TAF8, PPM1L, EP300, TET2, SGTB, FBXO34, ZNF267

Column: pcbi.1010761.s009.xlsx-Endo_GEMs-V3461
Genes (24): RNF113A, UBE2G2, POLR3E, DGKH, NUP58, DNAAF2, CCDC71L, ABHD10, VEZF1, CARD11, TCF7L2, FUT4, ZNF302, IL17RA, CCDC146, USE1, NFKB1, ZBTB20, UAP1, CPEB4, ZNF347, RAPGEF6, RHPN1, ECE1

Column: pcbi.1010761.s009.xlsx-Endo_GEMs-V3462
Genes (27): TM4SF18, HIPK2, CALCOCO1, SLC38A7, HAGHL, ARHGAP25, NAP1L3, CPQ, ARHGEF3, QTGAL, TRAPPC14, TRMT2B, ACKR3, GSN, JARID2, FAM221A, ABHD17A, FKBP11, DNAAF2, MAPK8IP3, QRSL1, TUT7, SLCO2B1, TNFAIP3, S100A7, CATSPERG, CRYZL1

Column: pcbi.1010761.s009.xlsx-Endo_GEMs-V3463
Genes (26): SFXN5, NAGA, LRCOL1, NAP1L5, CNKSR3, SULT1B1, MLKL, ZSCAN18, MAP3K7CL, SELP, ACKR3, CTSC, PHACTR1, DBT, ROBO4, ALG12, DOCK11, GHRL, UBR1, RNF14, STK36, ZNF251, RUBCNL, SUPV3L1, SPAST, ZBTB11

Column: pcbi.1010761.s009.xlsx-Endo_GEMs-V3464
Genes (26): CLIP4, LRRC15, ADPRH, ELL, RGPD5, PTPRS, XBP1, SLC37A3, SCLT1, DIPK2B, RPA4, NRIP1, MARK2, CORO7, ARHGAP17, CREBBP, CLCN5, ZNF606, BEST1, ELL2, ANKRD36B, SENP6, TRAFD1, TMCC1, LATS1, H2AC8

Column: pcbi.1010761.s009.xlsx-Endo_GEMs-V3465
Genes (24): FYRD1, CLASP2, RNF41, CSGALNACT1, MAST3, IL33, EXD3, SLC30A1, GRB10, SIN3B, CRLF3, ADPRH, KCTD2, EP300, AP3S2, DOT1L, CPVL, AREL1, ADHFE1, RNF103, SYNE2, ZFP14, PALM, BHLHE40

Column: pcbi.1010761.s009.xlsx-Endo_GEMs-V3466
Genes (27): LASP1NB, PPWD1, CLU, ADGRE2, SMNDC1, WIPF3, FBXW4, HNRNPLL, SFXN3, PPP1R15B, DHX37, QSOX1, DOT1L, HDAC10, NBPF3, SLK, TBC1D15, DDX19A, MAN1C1, ISG20L2, ZBTB1, CKLF, WARS1, TGFB3, HDIP1, SETD1B, CHD3

Column: pcbi.1010761.s009.xlsx-Endo_GEMs-V3467
Genes (27): GALNT1, ARL8B, ZNF516, TMEM229B, TAGLN, RP2, CDK6, SIPA1L3, USP49, TLE3, VPS18, PNPLA6, PKIG, KRT17, PACS1, CCDC50, PIAS2, USP4, ASTE1, SHROOM1, PURA, SNX9, PCDH17, FURIN, LZTR1, VPS13A, CNST

Column: pcbi.1010761.s009.xlsx-Endo_GEMs-V3468
Genes (26): RABL2B, SERPINH1, NSF, PSEN1, NABP1, RCHY1, CEP85L, MICAL1, TNKS2, ARID4A, CDADC1, ATG16L2, AHR, CTSZ, SLC46A3, PRICKLE4, TPPP3, ZNF561, CTDP1, PXN, NMB, PHC2, ECD, GOLGA8A, CDKN2AIP, PLCB1

Column: pcbi.1010761.s009.xlsx-Endo_GEMs-V3469
Genes (24): GATA2, FAM13B, ANKHD1, PGGHG, ZBTB21, ZNF569, KDR, ZNF134, GMIP, DSE, OSTM1, ZBTB44, CPNE8, R3HDM1, PATJ, C1S, DENND4C, NEDD9, RNF4, NEDD1, CTDP1, DLC1, TNF, GLT1D1

Column: pcbi.1010761.s009.xlsx-Endo_GEMs-V3470
Genes (26): ARHGEF11, NFE2L3, PRRC2A, MRE11, APBB3, TFRC, PRSS27, TTPAL, CNOT9, SFSWAP, PCGF3, LSR, NFIB, GALNT10, ANKMY1, CENPW, KIAA1143, RAB33B, PHLDB3, PHF6, RPTOR, AGER, PDPR, ATF7IP2, ADAM19, FOXO1

Column: pcbi.1010761.s009.xlsx-Endo_GEMs-V3471
Genes (25): TBC1D5, THBD, CYRIA, PSME4, TNKS, TMEM87B, CHD7, DNAJC5, RAB21, PFN2, TMEM161B, C12orf60, CCAR2, B3GNT5, GTF2B, ABHD10, PILRB, SUSD1, RMND5A, ZBTB26, GIMAP8, ATXN1, DUSP14, CD1A, WDFY3

Column: pcbi.1010761.s009.xlsx-Endo_GEMs-V3472
Genes (24): AREL1, GNL3L, ERMAP, LTN1, ZNF48, NRP2, SPG11, CCDC142, ME2, PDE4D, HIPK2, FMNL3, KCNG1, ENTPD4, INPP4B, GPR183, SCN1B, WWP2, PAQR3, BCL11A, LRRC8B, S1PR2, DCAF5, RCOR1

Column: pcbi.1010761.s009.xlsx-Endo_GEMs-V3473
Genes (27): KLF10, CHERP, NRAS, MTREX, KRT7, ELK4, IGHMBP2, NUP58, RIC1, METTL15, ELMOD3, RELCH, EXOC4, SLC39A9, GATAD1, SDCBP2, UBR2, VPS53, ADPRH, FYRD1, FANK1, C2CD4B, SNAI1, IGFBP2, FAAP100, CPNE2, MROH8

Column: pcbi.1010761.s009.xlsx-Endo_GEMs-V3474
Genes (27): SCML4, ATAD2, ZSWIM4, ATP2B1, FADS3, NIPAL3, YOD1, CDAN1, FGFR1, ZBED6, CNBD2, ATP2B4, LGMN, TCF4, TAF1C, PI4KB, WBP1, PIGN, FGFBP1, VPS45, PILRB, INPP4A, DNAJC5, NPRL2, AGFG2, ZNF319, ZRSR2

Column: pcbi.1010761.s009.xlsx-Endo_GEMs-V3475
Genes (26): PPP1R9B, ZNF217, ARHGAP17, TSC22D2, C1orf56, LAYN, AP4S1, COCH, NEK9, SYTL3, DOCK11, CA13, APBB3, RIF1, UNKL, GSK3B, HGSNAT, ATG2A, CXCL17, FNIP2, CNEP1R1, ZNF83, SAMD9L, IER3, CAMK1D, TAOK2

Column: pcbi.1010761.s009.xlsx-Endo_GEMs-V3476
Genes (28): SH3YL1, VPS13D, PRSS27, NR2F1, SH2D3C, TMOD2, GCNT4, GPR146, NFATC2, RAB1B, SLC25A24, RBM45, HOPX, UAP1, PGD, FSAF1, CWF19L2, CCDC144A, NPL, ETV3, SLC7A7, AKT3, HSDL1, TUBGCP6, CCNL2, JAG1, ABCC10, A2M

Column: pcbi.1010761.s009.xlsx-Endo_GEMs-V3477
Genes (26): TRAK2, RARA, CCDC82, SAMD1, GPR183, RABGAP1, TNFRSF10A, CIDEB, RAB1B, PYROXD1, NGDN, OXSR1, ANGPTL2, CACNB1, VCPKMT, NCAM1, RNASEK, PGF, UBE2W, ANKRD36C, USP4, ZNF573, GTF2IRD2B, LAMC1, CFB, SPON1

Column: pcbi.1010761.s009.xlsx-Endo_GEMs-V3478
Genes (28): IRGQ, ZNF506, VNN1, RAB5B, OTULIN, CHERP, CSNK1G3, TPCN1, PRRC2A, PDGFD, ZNF682, SLMAP, PATJ, FAABTP, TAOK1, TCEAL9, NHERF2, TUBGCP2, RALGAPB, CFAP20, PROSER3, DDX3Y, SPINT1, ASCC3, ADARB1, CLCN6, SIRAL2, UXS1
